Paper: PMC5351607
Source: Rummagene, which extracts columns of genes from supplementary tables. Genes are given as human symbols even where the study used another organism, and not in the table's order.

Column: oncotarget-08-5992-s002.xlsx-Sheet1-Age
Caption: acetyltransferase 6A. Interestingly, MYC (v-myc avian myelocytomatosis viral oncogene homolog) family amplification was infrequent. **Supplementary Table 1**
Genes (45): SMAD2 JAK2 LYN KIT RUNX1T1 SMAD4 FANCG FGF4 SDHA PREX2 MYCL CDKN2A GATA6 CCND1 MDM2 NTRK1 FGF19 AKT2 CRKL PDCD1LG2 BCL2L2 MYCN MAP2K1 RICTOR MTOR MCL1 CDKN2B PDGFRA ZNF703 SMARCB1 CD274 CEBPA DDR2 FGFR1 PAX5 BCL2 ADGRA2 MAP3K1 FGF10 IL7R CCNE1 NKX2-1 MYC FGF3 CDK4
